Paper: PMC11496199
Gene lists read by software from the paper's tables and supplementary files (Rummagene). Names were converted to human gene symbols, whatever the organism studied; row order is not kept.

Column: Table1.docx-1-gene
Genes (164): AEBP1, ARID3A, ARNT2, ATF3, BATF2, BATF3, BCL11A, BCL6, BHLHE40, BHLHE41, BMAL2, BNC2, CASZ1, CBX2, CENPA, CREB3L1, CREB5, CSRNP1, CXXC4, E2F1, E2F2, E2F8, EBF4, EGR3, ETV1, ETV3, ETV4, ETV7, FIZ1, FOS, FOSB, FOSL1, FOXB1, FOXD1, FOXP4, GATA2, GLI4, GTF2IRD1, HBP1, HDX, HES1, HES4, HES6, HEY1, HIC1, HLF, HOXA10, HOXA5, HOXB4, HOXB5, HOXB6, IKZF4, IKZF5, IRF1, IRX2, IRX3, IRX5, JUN, KLF2, KLF3, KLF8, KLF9, L3MBTL4, LEF1, LHX1, LHX2, LIN28B, MAFF, MEIS2, MSC, MXD4, MYBL2, MYC, MYCN, NEUROD2, NFATC4, NFE2, NFKB2, NR1D1, NR1D2, NR1H3, NR2F6, NR4A2, NR4A3, PHF1, PLAG1, PLSCR1, POU2F1, PRDM1, PRDM13, PROX2, PRR12, RORA, SALL4, SOX13, SOX6, SP140, STAT1, TAL1, TCF7, TFCP2L1, THAP2, THAP8, THRA, TIGD1, VDR, ZBTB10, ZBTB20, ZBTB21, ZBTB3, ZBTB32, ZBTB9, ZEB2, ZFHX2, ZFP92, ZHX3, ZKSCAN7, ZMAT1, ZNF133, ZNF140, ZNF155, ZNF165, ZNF175, ZNF19, ZNF2, ZNF215, ZNF232, ZNF233, ZNF280B, ZNF285, ZNF331, ZNF333, ZNF334, ZNF350, ZNF395, ZNF418, ZNF429, ZNF439, ZNF443, ZNF470, ZNF485, ZNF487, ZNF503, ZNF517, ZNF528, ZNF571, ZNF595, ZNF613, ZNF615, ZNF618, ZNF660, ZNF683, ZNF695, ZNF697, ZNF737, ZNF768, ZNF775, ZNF804A, ZNF823, ZNF829, ZNF831, ZNF844, ZNF93, ZSCAN23

Column: Table2.xlsx-Sheet1-gene
Genes (2014): A2M, AARS1, ABCA1, ABCA5, ABCB1, ABCB7, ABCC3, ABCC4, ABCG1, ABHD12, ACACA, ACAT2, ACBD7, ACER3, ACOT11, ACP5, ACRV1, ACSL1, ACSL4, ACSS1, ACVR1B, ACVRL1, ADA2, ADAM12, ADAM19, ADAM8, ADAMTS7, ADAP2, ADCY7, ADCYAP1, ADGRE2, ADI1, ADM2, ADORA2A, ADORA3, ADRB1, ADTRP, AFAP1, AFAP1L2, AGAP1, AGAP3, AGER, AHI1, AHNAK, AHNAK2, AIF1, AK1, AKAP12, AKR1A1, AKT1S1, AKT3, ALAS1, ALCAM, ALDH1A1, ALG9, ALKBH2, ALOX5, AMHR2, AMOT, AMPH, ANK2, ANKDD1A, ANKH, ANKRD22, ANKRD31, ANKRD35, ANKRD36C, ANLN, ANP32B, ANP32E, ANPEP, ANXA1, ANXA4, ANXA5, ANXA9, AOAH, APBB1IP, APOBEC3A, APOBEC3H, APOC1, APOC2, APOE, APOL1, APOL2, APOL3, APOL4, APOL6, AQP10, AQP11, ARAP3, ARG2, ARHGAP11A, ARHGAP18, ARHGAP44, ARHGAP6, ARHGEF10L, ARHGEF11, ARHGEF39, ARHGEF40, ARHGEF6, ARK2C, ARMC5, ARRDC3, ARSA, ASAH1, ASB2, ASF1B, ASGR2, ASNS, ASPM, ASS1, ATAD2, ATAD3A, ATAD5, ATF5, ATF7IP2, ATG4D, ATOSA, ATOSB, ATOX1, ATP1B1, ATP2A3, ATP2B1, ATP2C1, ATP6AP1, ATP6V0D1, ATP6V0D2, ATP6V0E1, ATP6V1A, ATP6V1B2, ATP6V1C1, ATP6V1E2, ATP8A2, ATXN7L1, AURKA, AURKB, AXL, B2M, B3GNT4, BACE2, BACH2, BAIAP2, BANK1, BARD1, BASP1, BATF2, BATF3, BBOF1, BCAR1, BCAS4, BCAT1, BCL11B, BCL2A1, BCL2L11, BCL2L12, BCL2L15, BCORL1, BEND4, BEST1, BEX1, BFSP1, BGLAP, BIRC5, BIRC7, BLM, BLVRA, BLVRB, BMAL1, BMERB1, BMP2, BMP2K, BMPR1A, BMPR2, BOLA1, BOP1, BORA, BRI3, BRIP1, BST1, BTG3, BTK, BTN3A1, BUB1, BUB1B, C11orf24, C1QA, C1QB, C1QC, C1orf54, C2, C21orf58, C2CD4C, C3AR1, C3orf52, C5AR1, C7orf25, C8G, C8orf88, C9orf72, CACNA1H, CACNA2D2, CACNA2D4, CAD, CALB2, CALD1, CALHM2, CALHM6, CAMK1, CAMK2N1, CAMKMT, CAMSAP2, CAND1, CAPN2, CAPN5, CARD11, CARD16, CARD19, CARD9, CARHSP1, CARMIL2, CASP1, CASP7, CASS4, CAST, CATSPER1, CATSPER2, CAVIN2, CBFA2T3, CBL, CBS, CBX5, CCDC15, CCDC152, CCDC157, CCDC18, CCDC28B, CCDC34, CCDC6, CCHCR1, CCL1, CCL13, CCL17, CCL18, CCL2, CCL22, CCL24, CCL3, CCL4L2, CCL8, CCNA2, CCNB1, CCNB2, CCND1, CCNE2, CCNF, CCNYL1, CCR10, CCR6, CCR7, CCRL2, CD160, CD1B, CD2, CD22, CD248, CD274, CD276, CD300C, CD300LB, CD300LF, CD33, CD38, CD4, CD40, CD40LG, CD52, CD59, CD63, CD68, CD74, CD79A, CD79B, CD80, CD82, CD83, CD84, CD86, CD8A, CD8B, CD9, CD93, CDA, CDC14B, CDC20, CDC25A, CDC25C, CDC42BPB, CDC45, CDC6, CDCA2, CDCA3, CDCA4, CDCA5, CDCA7, CDCA7L, CDCA8, CDH17, CDH23, CDK1, CDK15, CDK2, CDK5R1, CDK5RAP2, CDKN1A, CDKN2C, CDKN2D, CDKN3, CDS1, CDT1, CDYL, CDYL2, CENPA, CENPE, CENPF, CENPH, CENPI, CENPK, CENPM, CENPN, CENPQ, CENPS, CENPU, CENPW, CENPX, CEP55, CEP70, CEP72, CERCAM, CES4A, CETN3, CHAC1, CHAC2, CHAF1A, CHI3L1, CHIT1, CHMP4C, CHTF18, CIITA, CIP2A, CIT, CKAP2L, CKAP4, CKAP5, CKS1B, CKS2, CLC, CLCN4, CLDN4, CLEC10A, CLEC12A, CLEC2B, CLEC2D, CLEC3B, CLEC4A, CLEC4E, CLEC5A, CLEC6A, CLEC7A, CLIC2, CLIC3, CLN3, CLN5, CLN8, CLNK, CLSPN, CLSTN3, CLU, CLVS2, CMA1, CMKLR1, CMPK1, CMPK2, CNDP2, CNNM2, CNPY3, CNRIP1, COBLL1, COCH, COG1, COL6A1, COLEC12, COMT, COQ10A, COQ3, COQ8A, COX6A2, COXFA4L3, CPA3, CPEB2, CPNE7, CPPED1, CPQ, CPVL, CREBL2, CREG1, CRIP1, CRTAM, CRTC3, CRY1, CSF1, CSF2RA, CSF2RB, CST3, CST7, CSTA, CSTB, CTBP2, CTH, CTLA4, CTNNA1, CTNNAL1, CTNND1, CTPS1, CTSA, CTSB, CTSD, CTSG, CTSH, CTSL, CTSO, CTSS, CTSW, CTTN, CTTNBP2, CUEDC1, CXCL1, CXCL10, CXCL11, CXCL16, CXCL2, CXCL3, CXCL5, CXCL8, CXCL9, CXCR4, CXCR6, CXXC4, CYB561, CYBB, CYFIP1, CYGB, CYLD, CYP1B1, CYP27A1, CYP27B1, CYP2E1, CYP4V2, CYS1, CYSLTR2, CYTH1, CYTH4, D2HGDH, DAB2, DAPK1, DAPK2, DBF4B, DBN1, DCBLD2, DCPS, DCUN1D3, DCUN1D4, DDIT4, DDX11, DDX60, DEK, DENND6B, DEPDC1, DEPDC1B, DGKH, DHFR, DHRS3, DIAPH3, DIP2C, DISC1, DLC1, DLGAP5, DLL1, DLL3, DMTN, DMXL2, DNAJC3, DNAJC9, DNASE2, DNMT1, DNMT3B, DOCK1, DOCK4, DOCK9, DOK2, DOK3, DOK4, DOK7, DOT1L, DRAM1, DRAXIN, DSC2, DSCC1, DSE, DSG2, DSN1, DTHD1, DTL, DTX2, DTYMK, DUSP1, DUSP10, DUSP14, DUSP2, DUSP3, DUSP4, DUT, DYNC2I1, DYNC2I2, E2F1, E2F2, E2F8, ECE1, ECM1, EDARADD, EDEM2, EDN1, EEF1A2, EEF1AKMT1, EEIG1, EFCAB5, EFHD2, EFNB2, EGFL7, EGFL8, EGR2, EHD4, ELAPOR1, ELAVL4, ELL2, ELOVL6, ELOVL7, EMG1, EMP1, ENDOD1, ENG, ENPP1, ENPP2, EOMES, EPB41L1, EPB41L3, EPB41L4A, EPDR1, EPOP, EPSTI1, ERAP1, ERAP2, ERO1B, ESPL1, ESYT2, ETHE1, ETS2, ETV4, ETV7, EVC2, EVPL, EXOSC2, EXOSC8, EXT1, EYA2, EZH2, EZR, F13A1, F2R, F2RL2, F2RL3, FABP4, FABP5, FADS2, FAM111A, FAM111B, FAM114A1, FAM131B, FAM161A, FAM167A, FAM20A, FAM221A, FAM234A, FAM47E-STBD1, FAM53C, FAM89B, FANCA, FANCB, FANCD2, FANCG, FANCI, FARP1, FASN, FBL, FBLN2, FBXL6, FBXO40, FBXO41, FBXO5, FCER1G, FCGR1A, FCGR2A, FCGR2C, FCGR3B, FCGRT, FCMR, FCN1, FCRL6, FEN1, FERMT1, FERMT2, FES, FGF13, FGFR1, FGFRL1, FGL2, FIGNL1, FILIP1L, FIRRM, FKTN, FLACC1, FLVCR2, FMN1, FMNL2, FNDC10, FNDC3B, FNIP2, FOLR2, FOS, FOSB, FOXC1, FOXD1, FOXRED2, FPR1, FPR3, FRMD4A, FST, FTH1, FTL, FTSJ1, FURIN, FUT8, G0S2, G2E3, GALM, GALNS, GALNT11, GAPT, GAS7, GATA2, GATM, GBP1, GBP2, GBP4, GCSAML, GDA, GDF15, GDPD5, GEM, GGH, GGTA1, GINS1, GINS2, GIPC1, GKAP1, GLA, GLIPR2, GLRX, GLUL, GM2A, GMNN, GMPR, GMPS, GNAI1, GNAO1, GNLY, GNS, GOLGA6L4, GOLGA8A, GOLIM4, GP1BA, GPATCH3, GPNMB, GPR137B, GPR141, GPR157, GPR174, GPR183, GPR55, GPR82, GPRC5C, GPRIN3, GPT2, GRAMD1A, GRAMD1B, GRAMD2B, GRAP, GRB7, GREB1, GREM2, GRIK4, GRIN3A, GRINA, GRK6, GRN, GSDME, GSE1, GSN, GSTP1, GTPBP3, GTSE1, GYPC, GZMB, H1-10, H1-2, H1-3, H1-4, H1-5, H2AC11, H2AC14, H2AC17, H2AC20, H2AC21, H2AC6, H2AX, H2AZ1, H2AZ2, H3C11, H4C3, H4C8, HAAO, HACD1, HACD4, HADH, HAPLN3, HAUS5, HAUS7, HAUS8, HAVCR2, HBA1, HBA2, HBD, HCAR2, HCK, HDAC10, HDC, HEATR9, HEBP1, HELLS, HELZ2, HENMT1, HERC1, HES1, HEY1, HFE, HIC1, HILPDA, HINT2, HIRIP3, HJURP, HK3, HLA-A, HLA-B, HLA-C, HLA-DMA, HLA-DMB, HLA-DOA, HLA-DPA1, HLA-DPB1, HLA-DQA1, HLA-DQA2, HLA-DQB1, HLA-DRA, HLA-DRB1, HLA-E, HLA-F, HLA-G, HLX, HM13, HMGA1, HMGB2, HMGB3, HMGN5, HMMR, HMOX1, HNMT, HNRNPA1L3, HNRNPUL1, HOMER2, HOOK1, HOXA10, HOXB3, HOXB4, HOXB5, HPGD, HPGDS, HRH2, HROB, HS3ST1, HS3ST2, HS6ST1, HSD17B13, HSD17B14, HSD17B8, HSD3B7, HSPA1A, HSPB1, HTATSF1, HTRA3, HTRA4, HYAL3, HYOU1, IARS1, ICA1, ICAM1, ICOSLG, IDO1, IDS, IER3, IFI27, IFI30, IFI35, IFI44, IFI44L, IFI6, IFIH1, IFIT1, IFIT2, IFIT3, IFIT5, IFITM10, IFITM2, IFITM3, IFNG, IFNGR2, IFT43, IFTAP, IGF1, IGF2BP1, IGF2BP2, IGFBP2, IGFBP4, IGFBP5, IGFLR1, IGSF6, IKZF3, IL10RA, IL12RB2, IL13RA1, IL15RA, IL17RA, IL18, IL18BP, IL1B, IL1R2, IL1RN, IL21R, IL2RA, IL31RA, IL32, IL3RA, IL4I1, IL4R, IL5RA, IL6, IL6R, IL7R, IMPA2, IMPDH1, IMPDH2, INCENP, INHBA, INPP4B, INPP5F, INSC, INSL3, INTS7, IPO5, IPO9, IQGAP3, IRAG2, IRAK1BP1, IRF1, IRF4, IRF7, IRX3, ISG15, ISG20, ISYNA1, ITFG2, ITGA1, ITGA2B, ITGA4, ITGA5, ITGAM, ITGB3, ITGB3BP, ITGB5, ITM2B, ITM2C, ITPRIPL1, ITPRIPL2, IVL, IVNS1ABP, JAG2, JAKMIP1, JAML, JAZF1, JCAD, JKAMP, JOSD1, KAT8, KBTBD6, KCNA3, KCNH2, KCNJ11, KCNJ16, KCNK13, KCNK17, KCNK6, KCNMA1, KCNN4, KCNQ1, KCNQ5, KCTD12, KDSR, KIAA1671, KIF11, KIF13A, KIF14, KIF15, KIF18A, KIF18B, KIF20A, KIF20B, KIF22, KIF23, KIF24, KIF2C, KIF4A, KIFC1, KIR2DL3, KIR2DL4, KIR2DS4, KIR3DL2, KIT, KIZ, KLF5, KLF6, KLF8, KLHDC7B, KLHL18, KLHL23, KLHL8, KLLN, KLRC3, KLRK1, KMT2A, KMT5A, KNL1, KNOP1, KNSTRN, KREMEN1, KRT1, KRT19, KRT4, KRT72, KRT73, KRT79, KRT81, KRT86, KYNU, L3MBTL3, LACC1, LAG3, LAIR2, LAMA1, LAMP3, LAMTOR3, LANCL3, LAP3, LAPTM4A, LAPTM5, LAT2, LATS2, LBR, LEF1, LEO1, LFNG, LGALS3, LGALS3BP, LGALS9, LGALS9C, LGMN, LHFPL2, LHX2, LHX4, LIF, LIG1, LILRA2, LILRA6, LILRB1, LILRB2, LILRB3, LILRB4, LILRB5, LIMK2, LIMS1, LIPA, LITAF, LMLN, LMNA, LMNB1, LMNB2, LMO4, LPAR1, LPAR6, LRFN4, LRP5, LRRC20, LRRCC1, LRRK2, LRRN3, LRSAM1, LRTM3, LST1, LTA, LTBR, LYAR, LYL1, LYPLAL1, LZTS1, MAD2L1, MAFB, MAFF, MAGEA4, MAGI3, MAOA, MAOB, MAP1LC3B, MAP2K2, MAP3K10, MAP3K20, MAP3K8, MAP4K1, MAPK13, MAPK3, MAPK6, MARCHF1, MARCKS, MASTL, MB, MB21D2, MBOAT7, MCC, MCM10, MCM3, MCM4, MCM5, MCM6, MCM7, MCM8, MCOLN2, MCU, ME1, MEIS2, MELK, MEN1, MFHAS1, MFSD1, MFSD6L, MGAT5, MGLL, MICALL2, MIMS2, MINDY1, MIS18A, MITF, MKI67, MLC1, MLPH, MMP1, MMP10, MMP12, MMP14, MMP2, MMP7, MMP9, MMS22L, MND1, MNDA, MOB3B, MORN2, MPEG1, MPZL3, MRAS, MRC1, MRC2, MREG, MRNIP, MS4A2, MS4A6A, MS4A7, MSC, MSH2, MSH6, MSR1, MT1E, MT1F, MT1G, MT1H, MT2A, MTCL2, MTFP1, MTFR2, MTHFD1L, MTHFS, MTMR8, MTUS2, MVK, MVP, MX1, MXD1, MXD3, MXD4, MYB, MYBL2, MYEF2, MYH15, MYL5, MYLIP, MYO1E, MYO5A, MYO5B, MYOM1, MZT2A, MZT2B, N4BP3, NAAA, NAF1, NAGK, NAPSA, NARF, NASP, NAV1, NBN, NBPF1, NCALD, NCAPD2, NCAPD3, NCAPG, NCAPG2, NCAPH, NCAPH2, NCEH1, NCF2, NCKAP1, NCOA4, NCOR2, NCR1, NCR3, NCS1, NCSTN, NDC1, NDC80, NDFIP1, NDOR1, NDRG2, NDST2, NEB, NECAB1, NECTIN2, NEIL3, NEK2, NELFA, NEMP2, NENF, NET1, NEU1, NEURL3, NEXN, NFAM1, NFATC4, NFE2, NFIC, NFIX, NIBAN2, NICOL1, NINJ1, NIPAL2, NKIRAS1, NLN, NLRP2, NME4, NMRK1, NMUR1, NOP56, NPC2, NPDC1, NPIPB4, NPL, NPM2, NPM3, NR1H3, NR2C2AP, NR4A3, NRF1, NRN1, NRP2, NRROS, NRXN3, NSD2, NT5M, NTM, NTNG2, NTRK1, NUB1, NUCKS1, NUDT11, NUF2, NUP107, NUP205, NUP210, NUPR1, NUSAP1, NXF1, OAF, OAS1, OAS2, OAS3, OASL, OAT, OPN3, OR11G2, OR14L1, OR2I1, ORAI2, ORC1, ORC3, ORC6, OSBPL1A, OSBPL5, OSGEPL1, OSGIN1, OSGIN2, OSM, OSTM1, OTUD1, OTUD6B, P2RX1, P2RX5, P2RY6, PADI2, PAGR1, PAICS, PALM2AKAP2, PAN3, PAPSS1, PAPSS2, PAQR4, PAQR5, PAQR7, PARD3, PARD6A, PARP1, PARP12, PARP2, PARP3, PARP9, PARPBP, PARVG, PAXIP1, PBK, PBXIP1, PCDHB2, PCID2, PCLAF, PCNA, PCNX2, PDCD1LG2, PDE3A, PDE6G, PDGFA, PDGFB, PDGFC, PDK1, PDLIM1, PECAM1, PEPD, PERP, PFKFB4, PGAP4, PGBD5, PGF, PGGHG, PHF13, PHF19, PHF7, PHGDH, PHLDA2, PHLDB2, PHYH, PI4K2A, PIEZO1, PIF1, PIK3AP1, PIK3C2B, PIK3CB, PIK3IP1, PIK3R6, PILRA, PIM2, PIMREG, PINK1, PIP5K1C, PKD2L1, PKIA, PKIG, PKMYT1, PKP4, PLA2G2A, PLA2G2C, PLA2G4C, PLA2G7, PLAAT3, PLAC8, PLAT, PLAU, PLAUR, PLBD2, PLCH2, PLCL1, PLCXD1, PLD3, PLEC, PLEKHA4, PLEKHB2, PLEKHM3, PLK1, PLPP3, PLSCR1, PLTP, PLXNA4, PLXNB2, PLXND1, PMEPA1, PML, PMP22, PNMA1, PNMA8A, PNPLA3, PNPO, PNRC1, POC1A, POLA1, POLA2, POLD1, POLD3, POLD4, POLE, POLQ, POLR2J3, POLR3B, POTEE, POU2F1, POU2F2, PPARD, PPFIBP1, PPFIBP2, PPIC, PPIL3, PPM1H, PPM1L, PPM1N, PPP1R15A, PPP2R3B, PPRC1, PPT1, PRAG1, PRAM1, PRC1, PRDX1, PRF1, PRG2, PRH1, PRIM1, PRKAG2, PRKCA, PRKCD, PRKDC, PRMT7, PRNP, PROCR, PROX2, PRR11, PRR5L, PRSS2, PRSS23, PRXL2B, PSAP, PSAT1, PSEN2, PSIP1, PSMB9, PSMG3, PSTPIP1, PSTPIP2, PTAFR, PTGDS, PTGER2, PTGER3, PTGER4, PTGIR, PTGS1, PTGS2, PTMS, PTP4A3, PTPRB, PTPRF, PTPRM, PTPRO, PTTG1, PTTG1IP, PUS10, PVRIG, PXDC1, PYGL, QPCT, QSOX1, QTGAL, QTMAN, RAB20, RAB27B, RAB31, RAB32, RAB34, RAB3GAP1, RAB3IL1, RAB42, RAB44, RAB7B, RAD18, RAD21, RAD51, RAD51AP1, RAD51C, RAD54L, RAI14, RALB, RAMP1, RANBP1, RAP2B, RASAL2, RASGEF1B, RASSF1, RASSF4, RBBP8, RBM47, RCC1, RCCD1, RDH13, RDM1, RECQL4, REEP5, RERE, RET, RETREG1, REXO1, REXO5, RFC2, RFC3, RFC4, RFC5, RFWD3, RFXAP, RGL1, RGL4, RGS1, RGS10, RGS13, RGS16, RGS17, RGS2, RHBDF1, RHBDF2, RHEX, RHOB, RHOU, RHOV, RIF1, RILP, RIN1, RIPOR2, RMI1, RMI2, RNASE1, RNASE6, RNASEH2A, RNF126, RNF13, RNF130, RNF144A, RNF144B, RNF168, RNF170, RNF19B, RNF212, RNF26, RNF39, RPA3, RPL39L, RPP21, RPS6KA2, RRAGC, RRAGD, RRM1, RRM2, RSAD2, RSPH3, RTL5, RTP5, RUMY1, RUMY2, RUSC1, RUVBL2, RXRA, S100A11, S100A8, S100A9, S100B, S100P, S100PBP, S1PR5, SAAL1, SACK1H, SALL4, SAMD3, SAMD4A, SAMD9L, SAMSN1, SAPCD2, SASS6, SAT1, SBK1, SCAF1, SCAPER, SCARB2, SCARF1, SCART1, SCIN, SCN3A, SCPEP1, SCX, SDC2, SDC3, SDS, SDSL, SEC14L2, SEC31A, SECTM1, SELENBP1, SELENOS, SEMA4A, SEPTIN6, SERINC2, SERPINB8, SERPINE2, SERPING1, SFXN3, SGCB, SGK3, SGO1, SGO2, SGSH, SGTB, SH2D1A, SH2D1B, SH2D2A, SH3BGRL3, SH3BP5, SHCBP1, SHISAL1, SHISAL2A, SHMT2, SIGLEC1, SIGLEC15, SIGLEC5, SIGLEC6, SIGLEC9, SIK2, SIPA1L1, SIPA1L2, SIRPA, SIT1, SIVA1, SKA1, SKAP1, SKI, SKP2, SLAMF1, SLAMF8, SLC12A7, SLC12A8, SLC15A3, SLC16A1, SLC16A4, SLC16A7, SLC18A2, SLC19A1, SLC20A1, SLC22A17, SLC24A3, SLC25A10, SLC26A11, SLC27A2, SLC29A2, SLC29A3, SLC2A10, SLC2A11, SLC2A4RG, SLC2A8, SLC31A1, SLC36A1, SLC37A2, SLC37A4, SLC38A2, SLC38A5, SLC38A6, SLC38A7, SLC39A11, SLC40A1, SLC43A1, SLC44A1, SLC45A3, SLC48A1, SLC4A5, SLC4A7, SLC7A1, SLC7A7, SLC7A8, SLC8A1, SLCO2B1, SLCO3A1, SLFN12L, SLX1A, SMAD3, SMC1A, SMC2, SMC3, SMC4, SMCO4, SMIM13, SMIM14, SMIM24, SMIM3, SMPD3, SMPD4, SMPDL3A, SMTN, SNAP23, SNRNP48, SNRPA, SNRPB, SNRPD1, SNTA1, SNX20, SNX8, SNX9, SOAT2, SOCS2, SOCS3, SOD2, SORCS2, SORL1, SOX13, SOX4, SPAG5, SPARC, SPC24, SPC25, SPDL1, SPI1, SPINK4, SPIRE1, SPNS3, SPOCK2, SPON2, SPP1, SPR, SPRED1, SPRR1B, SPRR3, SPRYD3, SPSB1, SPTB, SPTBN1, SPTSSB, SQLE, SQSTM1, SRC, SRGAP3, SRSF10, SRSF8, SRXN1, SSBP4, SSH2, SSH3, SSRP1, ST3GAL6, ST6GAL1, ST6GALNAC6, ST7, STAG1, STAM2, STAR, STAT1, STAT2, STAT3, STIL, STING1, STK17B, STMN1, STMN3, STRADA, STXBP5, STXBP6, SUCNR1, SULT1A1, SULT1C2, SUSD3, SUV39H2, SV2A, SYNGR1, SYNGR2, SYNGR3, SYTL2, SYTL4, TACC3, TAF13, TAF5, TAF6, TAFA2, TAL1, TANC1, TAP1, TAP2, TBC1D4, TBC1D9, TCEAL3, TCF19, TCF7L1, TCF7L2, TCN2, TCOF1, TCTN3, TDP2, TDRD6, TENM1, TENT5A, TESPA1, TFAP2E, TFDP1, TFEC, TFRC, TGFBI, TGFBR1, TGFBR2, TGFBR3, TGM2, THBS1, THEMIS, THEMIS2, THOC1, THRA, TIAM1, TIFAB, TIMD4, TIMELESS, TIMM44, TIMP1, TIMP2, TIMP3, TJP1, TK1, TKT, TKTL1, TLCD2, TLDC2, TLN2, TLR4, TMA16, TMBIM1, TMCC2, TMEM106C, TMEM116, TMEM117, TMEM132A, TMEM150C, TMEM158, TMEM163, TMEM164, TMEM169, TMEM176A, TMEM176B, TMEM186, TMEM236, TMEM255B, TMEM26, TMEM51, TMEM63A, TMEM71, TMEM86A, TMEM97, TMIGD2, TMPO, TMPRSS3, TMTC4, TNFAIP2, TNFAIP3, TNFRSF10D, TNFRSF11A, TNFRSF18, TNFRSF4, TNFRSF9, TNFSF10, TNFSF11, TNFSF13, TNFSF13B, TNIK, TNP1, TNRC18, TNS3, TOM1, TOMM40, TOP2A, TOPBP1, TOX2, TP53INP2, TPM1, TPP1, TPSAB1, TPSB2, TPSG1, TPX2, TRADD, TRAF1, TRAFD1, TRARG1, TRDMT1, TREM2, TRIM21, TRIM4, TRIM47, TRIM61, TRIM63, TRIM68, TRMO, TRMU, TRO, TROAP, TRPM2, TRPS1, TSC22D3, TSPAN13, TSPAN14, TSPAN17, TSPAN18, TSPAN2, TSPAN3, TSPAN32, TSPAN4, TSPO, TTC9, TTF2, TTK, TTN, TUBA4A, TUBB, TUBB3, TUBG1, TUBGCP3, TXK, TXN, TXNDC16, TYMP, TYMS, TYROBP, TYSND1, UBASH3B, UBD, UBE2C, UBE2D1, UBE2F, UBE2J1, UBE2L6, UBE2S, UBE2T, UBL3, UBXN10, UBXN7, UCHL1, UCN, UGCG, UHRF1, ULBP1, UNC5B, UNG, USP1, USP18, USP20, USP31, USP37, USP44, USP45, UTP4, UTS2, VAC14, VAMP3, VASH1, VASN, VCAM1, VCL, VDR, VLDLR, VPS41, VPS51, VPS52, VPS9D1, VRK1, VSTM1, VWA1, VWA2, VWA5A, WARS1, WDFY2, WDFY3, WDFY4, WDHD1, WDR18, WDR27, WDR4, WDR5, WDR54, WDR73, WDR76, WEE1, WNT10B, WNT11, WNT7B, XRCC2, YEATS4, YES1, YPEL5, ZBP1, ZBTB25, ZBTB46, ZC2HC1A, ZEB2, ZFP1, ZFR2, ZGRF1, ZMAT1, ZMIZ2, ZMYND10, ZMYND15, ZNF165, ZNF19, ZNF20, ZNF264, ZNF292, ZNF366, ZNF367, ZNF394, ZNF395, ZNF469, ZNF485, ZNF487, ZNF503, ZNF521, ZNF594, ZNF618, ZNF622, ZNF624, ZNF66, ZNF670, ZNF683, ZNF695, ZNF710, ZNF718, ZNF724, ZNF785, ZNF804A, ZNF827, ZNF844, ZNF853, ZNF90, ZNF93, ZNFX1, ZNRF1, ZSCAN12, ZSCAN23, ZSWIM1, ZSWIM9, ZWILCH, ZWINT
